Gene lists read by software from the paper's tables and supplementary files (Rummagene). Names were converted to human gene symbols, whatever the organism studied; row order is not kept.

Genes (9): AAK1, ACVR1, CDK1, CDK2, CDK7, GAK, LCK, RPS6KA2, WEE1
Column: ADVS-11-2309202-s003.xlsx-kinase_cluster_sims-Target

Paper: PMC11151026
